Paper: PMC9125941
Gene lists read by software from the paper's tables and supplementary files (Rummagene). Names were converted to human gene symbols, whatever the organism studied; row order is not kept.

Column: 12935_2022_2560_MOESM4_ESM.xlsx-Sheet1-Gene
Caption: Additional file 4: Table S2. Sequences of primers involved in RT-qPCR were listed
Genes (5): STAT1 HES1 HES6 NOTCH2 GAPDH
